Paper: PMC12483608
Gene lists read by software from the paper's tables and supplementary files (Rummagene). Names were converted to human gene symbols, whatever the organism studied; row order is not kept.

Column: jci-135-186467-s230.xlsx-Figure_2-Unnamed_1
Genes (134): BHLHE40, BMAL1, BNC1, CDC5L, CEBPA, CEBPB, CLOCK, CREB5, DBP, DDIT3, DLX3, EEA1, EGR1, EGR2, EGR4, EHF, ELF3, EMX2, ETV2, ETV5, FOS, FOSB, FOXB1, FOXC1, FOXQ1, GLI4, GTF2B, GTF2I, GTF2IRD1, HES1, HES4, HOXD1, HOXD3, HOXD4, HOXD8, HSF2, IRF8, JUN, JUNB, KLF10, KLF2, KLF3, KLF4, KLF6, L3MBTL3, LBX2, MEOX1, MITF, MXD4, NFATC1, NFIX, NFYB, NPAS2, NPAS3, NR1D1, NR2C1, NR4A1, NR4A2, OSR2, PATZ1, PHF1, PIN1, PRRX2, REXO4, RLF, RORA, RUNX1, RXRB, SCX, SNAI1, SNAPC2, SNAPC5, SOX3, SOX4, SOX9, TBPL1, TBX3, TGIF1, THAP1, THAP10, TIGD6, TRPS1, TWIST1, ZBED11, ZBED2, ZBTB11, ZBTB22, ZC3H8, ZNF117, ZNF12, ZNF136, ZNF165, ZNF217, ZNF248, ZNF251, ZNF280B, ZNF322, ZNF331, ZNF33A, ZNF34, ZNF414, ZNF428, ZNF429, ZNF440, ZNF462, ZNF503, ZNF506, ZNF544, ZNF563, ZNF565, ZNF567, ZNF57, ZNF592, ZNF605, ZNF626, ZNF669, ZNF675, ZNF7, ZNF703, ZNF704, ZNF708, ZNF737, ZNF76, ZNF791, ZNF821, ZNF83, ZNF830, ZNF836, ZNF844, ZNF860, ZSCAN16, ZSCAN26, ZSCAN31, ZUP1
